Paper: PMC4394693
Gene lists read by software from the paper's tables and supplementary files (Rummagene). Names were converted to human gene symbols, whatever the organism studied; row order is not kept.

Column: fonc-05-00086.nxml--Unnamed_0
Caption: elicited by the proximal or the distal colon, either in resting conditions or after IL-**1**  Cytokine levels on the biopsy supernatantsIL-6IL-22IL-9IL-10IL-27IL-2IL-17AIFNgIL-12(p70)LeptinTNF alphaIL-1betaIL-5IL-4IL-13IL-23
Genes (10): IL10, IL13, IL17A, IL2, IL22, IL27, IL4, IL5, IL6, IL9
